Paper: PMC4726483
Gene lists read by software from the paper's tables and supplementary files (Rummagene). Names were converted to human gene symbols, whatever the organism studied; row order is not kept.

Column: v1.xml-TABLE_4-Transcript_Annotation
Genes (15): PDK3, HK1, DDAH1, HK2, PDK1, PRMT5, SLC2A2, TKT, PRMT1, LDHA, PRMT3, GPT2, YWHAG, DDAH2, TALDO1

Column: v1.xml-TABLE_5-Gene
Genes (9): HK1, TALDO1, PDK3, TKT, SLC2A2, HK2, LDHA, PDK1, GPT2
